Paper: PMC5797543
Gene lists read by software from the paper's tables and supplementary files (Rummagene). Names were converted to human gene symbols, whatever the organism studied; row order is not kept.

Column: Data_Sheet_1.xlsx-PARBAJ-PARBAJ_primary_merged_processed_MHCI_tsv
Caption: Click here for additional data file
Genes (26): COBLL1 FAM234B WDR89 CACNA2D1 MEGF10 OR5AC2 SOX9 LGR5 MUC12 TPST2 CLCN1 SPEF2 MUC20 ZNF274 SCGB1C1 ZNF791 NEK2 TEKT4 KCNJ12 MYO1B WDFY3 ZNF717 MAGEC1 TNPO3 RC3H1 CATSPERD

Column: Data_Sheet_1.xlsx-PAUDDK-PAUDDK_primary_merged_processed_MHCI_tsv
Caption: Click here for additional data file
Genes (23): ITGB2 ABCG4 PEX10 RP1 ESRP2 C1orf167 IL16 APPBP2 CEP128 ARID1B CHD1L NRROS USP6 LIMD1 NLRC3 PLA2G7 BCKDHA KIF2B SP2 TOMM20L ABCA13 P2RY2 MDN1

Column: Data_Sheet_1.xlsx-PATYIL-PATYIL_primary_merged_processed_MHCI_tsv
Caption: Click here for additional data file
Genes (32): DCAF12 MEAK7 KRTAP13-1 PTK6 FAM186A MAGEB5 ARHGEF11 ANKMY1 DNAH2 MYH4 C4BPA TULP4 PRSS1 VRTN ZNF717 KLHL41 RBMXL1 ABCD1 ZDHHC8 OR4A16 POLA1 OR5AR1 AFG3L2 SUCLG1 RPP38 SAMHD1 PCLO TSC22D1 ARHGEF40 NRAS MTHFD2 SP2

Column: Data_Sheet_1.xlsx-PASNPG-PASNPG_primary_merged_processed_MHCI_tsv
Caption: Click here for additional data file
Genes (22): SLC4A4 MUC12 ZNF717 TMEM82 NR4A3 GPAT2 GOLGA8A MUC3A KCNJ12 GNL1 CNTN5 TMPRSS11B MYH15 NRXN2 SORCS2 AP1B1 DCAF4 ABCC8 KANK1 MUC17 OR8U1 SV2C

Column: Data_Sheet_1.xlsx-PASGAP-PASGAP_primary_merged_processed_MHCI_tsv
Caption: Click here for additional data file
Genes (68): DSCAML1 CMYA5 MTCL1 APOL1 SLC6A3 MAP2K3 UBA7 ARHGAP32 COL24A1 SORCS1 DNMBP IL15RA FURIN DSG1 CELSR3 BSN SYNE3 ZMYM1 ZNF717 SERPINI2 MPEG1 SH3TC2 PKP1 CCL4 ZNF566 VPS18 PRTFDC1 ARFGEF3 ZNF484 LY75-CD302 MUC16 SAGE1 CES2 TMEM81 OR2B11 SMC1A H1-6 DCAF4L1 LYZL6 PAQR9 POLDIP3 GPR176 KIF3A NR2E1 ZBTB49 TMPRSS11F FSIP2 TLL1 FLG SEC61A2 KSR1 GASK1A NPC1L1 DNAH12 KRT86 GCM1 CORIN ZNF778 ALOX12B SCN2A PDE7B DNAH9 SLC2A10 BMI1 CYP3A7 KIF1C CCDC93 ZC3H12C

Column: Data_Sheet_1.xlsx-PARHAM-PARHAM_primary_merged_processed_MHCI_tsv
Caption: Click here for additional data file
Genes (19): ABI1 TSC22D1 PSEN2 VNN1 TPX2 ABCA1 SBSN ARHGEF25 ANKRD66 SLC4A1 COL4A6 NPR2 USP6 APOL1 RBBP4 ALK ITGB2 POSTN ERVFRD-1
